Gene lists read by software from the paper's tables and supplementary files (Rummagene). Names were converted to human gene symbols, whatever the organism studied; row order is not kept.

Genes (14): APC, ATM, ERBB4, FBXW7, FGFR3, JAK2, JAK3, KIT, KRAS, NOTCH1, PIK3CA, PTEN, RB1, TP53
Column: mmc1.xlsx-Filtered_Variants-Gene_Symbol

Genes (50): ABL1, AKT1, ALK, APC, ATM, BRAF, CDH1, CDKN2A, CSF1R, CTNNB1, EGFR, ERBB2, ERBB4, EZH2, FBXW7, FGFR1, FGFR2, FGFR3, FLT3, GNA11, GNAQ, GNAS, HNF1A, HRAS, IDH1, IDH2, JAK2, JAK3, KDR, KIT, KRAS, MET, MLH1, MPL, NOTCH1, NPM1, NRAS, PDGFRA, PIK3CA, PTEN, PTPN11, RB1, RET, SMAD4, SMARCB1, SMO, SRC, STK11, TP53, VHL
Column: mmc1.xlsx-Targeted_DNA-seq_panel_50_gene-Illumina_Cancer_Hotspot_Panel_v2_Kit

Paper: PMC8026912
